Paper: PMC9287735 (part 1 of 2)
Source: Rummagene, which extracts columns of genes from supplementary tables. Genes are given as human symbols even where the study used another organism, and not in the table's order.

Column: mmc2.xlsx-NGR1-target-MI_network-node1; mmc2.xlsx-NGR1-target-MI_network-node2
Caption: Multimedia component 2
Genes (94): PDE4D, MTAP, PNMT, EIF4EBP1, VEGFA, ADORA2B, HSD11B1, ADORA3, LRP2, WARS1, STAT3, CXCR4, IL2, BPI, IL1B, GAA, FABP4, IFNGR1, B2M, FGF2, ITPK1, PHGDH, NOS2, NFKB1, FGF1, PSEN2, HLA-DRB1, CYP7A1, ADORA1, P2RY12, SOX17, MMP1, PADI4, GC, ATP1A1, AR, NR3C2, HSD11B2, MTRR, MERTK, ATP1A2, RAC1, FCGR2A, ANG, DPP4, LPA, CDK1, AOC3, KDR, PRKCQ, CCNA2, ALB, ERBB4, TTR, ITGB3, ABCB1, HBB, PTGIS, THBS1, DAPK2, LGALS3, MAP3K3, DNMT1, TNF, IFNG, SERPING1, HSP90AA1, CASP3, ANXA1, S100A12, BCL2L1, CAMK2D, TLR4, SLCO1B1, C8A, PSEN1, MMP2, PTK2B, GRK2, CYP3A4, CA2, LPL, HDAC7, ACACB, THPO, VDR, ESR1, ADORA2A, MMP9, SULT1A1, NR3C1, IL6, G6PD, IGF1R

Column: mmc2.xlsx-The_Degree_of_the_network-name; mmc2.xlsx-The_Degree_of_the_network-shared_name
Caption: Multimedia component 2
Genes (95): CCNA2, WARS1, PTGIS, CAMK2D, MMP9, CA2, ADORA2A, GC, AR, LRP2, TTR, NR3C1, C8A, ESR1, RAC1, PSEN2, FGF2, PDE4D, ERBB4, DNMT1, PNMT, HSD11B1, ABCB1, AOC3, SLCO1B1, MMP1, STAT3, LPA, SULT1A1, HDAC7, PHGDH, GRK2, HSD11B2, FABP4, B2M, LGALS3, MTRR, VDR, IGF1R, G6PD, CYP3A4, IL6, FGF1, HBB, BPI, IFNGR1, CYP7A1, DPP4, IL1B, CDK1, PADI4, DAPK2, ITPK1, EIF4EBP1, PSEN1, ALB, SOX17, NOS2, CASP3, IL2, NR3C2, NFKB1, MAP3K3, SERPING1, ANXA1, TLR4, THPO, PRKCQ, HSP90AA1, ATP1A1, TNF, FCGR2A, CXCR4, S100A12, MITF, ACACB, BCL2L1, LPL, HLA-DRB1, MMP2, ANG, ITGB3, VEGFA, ADORA3, KDR, GAA, PTK2B, ATP1A2, P2RY12, ADORA2B, MTAP, IFNG, THBS1, MERTK, ADORA1

Column: mmc7.xlsx-NGR1_Targets-ATP1A1
Caption: Multimedia component 7
Genes (324): GART, ATP7B, TXNDC12, PAPSS1, BLVRB, HBB, KDR, CSDE1, ERBB4, NCBP1, GABRB1, ADH1C, LRP2, RBKS, DHFR, ZC3H4, GGPS1, OGT, STARD5, REPS2, CDK5R1, SPR, VEGFA, PDE4B, CEL, GABRD, HSP90AB1, NOTCH1, HPD, CAMK2D, HPSE, KIRREL3, IL1B, DNMT1, IL2, GRK2, ACACB, SMURF2, GABRA4, HDX, LGALS3, DLAT, BCL9, PDE4D, DGKA, HSCB, PMVK, NBEA, ANXA8, PASK, ABCB1, NME3, KIF11, LPL, PTPRF, CXCR4, G6PD, AMY2A, CCNA2, TAF4, ACVR2B, CYP7A1, CYP3A4, CSF2RB, APH1A, FGF4, GLRA3, NMRK1, B2M, WARS1, PNP, FIGNL1, CA2, ITPKC, MMP1, LPA, SRSF1, MTAP, HTRA2, FGF2, STAT3, CD1A, ADSL, CYP51A1, FABP7, MATK, LGALS8, SLC47A1, PPP1CB, FABP4, MAGEA4, LARS1, ITPK1, CDK1, COBLL1, PEPD, ALK, NCOA3, RAN, CIAO1, EIF4A1, ANG, PSEN1, PDE4C, PSEN2, PTAFR, PAPSS2, IL6, RGS6, ACAT2, NUP153, GABRA5, IL10RA, RAC1, ARHGAP5, TASP1, GABRG1, MTRR, NFKB2, ZCWPW1, ATP1A3, PDK2, SOX17, PANK1, BPI, GRIK1, SLCO1B1, NT5C3A, GABRQ, CSTF2, ANXA3, TOP1, ANXA6, AR, GALM, LGALS4, PDE7A, ADORA2B, HSP90AA1, MSH2, USP19, ITPA, ACADVL, TRIM21, C8A, KCNH2, ZHX3, AKR1C4, PDE4A, GC, CDK2, MARK3, AOC3, RRM1, IFNG, CASP3, GABRP, EIF4EBP1, SCN1A, ZNF462, BMP7, GABRB3, YWHAE, GABRB2, MEMO1, IDE, AASDHPPT, THBS1, S100A12, CERT1, SULT1A1, NR3C1, CA4, CANT1, IGF1R, POLR2D, BCL2L1, CSNK1G1, GABRG2, FCGR2A, SNX22, CD3E, ANXA1, RORC, TIMM9, TLR4, RAB26, RBP7, RUVBL1, GTF2F2, RAD23B, NFKB1, GABRE, STRBP, TTR, OXSM, VAV2, MLNR, THAP2, HCK, GSTT2B, GABRG3, EPN1, SAMHD1, GABRA6, SACS, EXOSC9, MERTK, PTS, MAP3K3, TRIO, AKR7A3, HSD17B4, GRHPR, SENP7, PTK2B, PRKCQ, RADIL, PAH, SI, ST18, RND1, RBM41, GABRA2, HLA-DRB1, NSUN5, NR3C2, HSD11B2, MMP2, HLA-G, CLPP, DPP4, MAGI2, PSENEN, SERPING1, TLE1, GABRA1, STK4, GAD2, ADORA2A, HAT1, IFNGR1, ADH7, PHF24, BCR, P2RY12, ESR1, AMY2B, PDK3, MMP9, SH2B2, CDC14B, HIBCH, HMGCS1, MDH1, APH1B, TAF13, PA2G4, NCSTN, CITED2, FGF1, PYGL, PARN, HDAC7, PHGDH, MYSM1, TNF, PTGIR, PPP1CC, MSN, SMG7, AMY1B, RBP5, NOS2, DAPK2, ALB, ATP1A2, HDAC8, SMO, ADORA1, PRDX6, PIP4K2C, SLCO1B3, VDR, RHCG, ITSN1, CSNK1G2, CA8, GAA, PTPN14, EPHA3, SEC24C, NHERF4, POLA1, GLRB, GABRA3, ZEB2, FLNB, UAP1, THPO, MGAM, B3GAT2, HSD11B1, ADORA3, TLR1, MECR, MAPKAPK2, CRYM, RXRG, PTGIS, ITGB3, ACBD7, PNMT, RPA3, POLB, CRABP2, KYNU, R3HDM2, FHIT, ASAP1, RNF25, PADI4, CLK1, NR1D2

Column: mmc7.xlsx-BATMAN_TCM-ATP1A1
Caption: Multimedia component 7
Genes (59): GABRE, ALB, CYP51A1, GLRA3, CXCR4, SLC47A1, GABRG3, SLCO1B3, ADORA2B, GABRA6, ADORA1, LRP2, NFKB2, GABRA3, GABRA2, GRIK1, IFNG, CA4, KCNH2, ADORA3, GABRB2, GABRQ, TNF, AMY2B, NR3C1, ABCB1, SI, AMY2A, SMO, CYP3A4, PTGIR, GABRG1, GABRG2, FGF2, DHFR, GABRD, P2RY12, PADI4, GABRB3, POLA1, GABRA4, DNMT1, FGF1, GABRA1, MMP9, SLCO1B1, MGAM, POLB, GABRB1, GABRP, CA2, GABRA5, FGF4, MLNR, PTGIS, GAA, ADORA2A, ANXA1, SCN1A

Column: mmc7.xlsx-ChamMapper-UL30
Caption: Multimedia component 7
Genes (10): PDE4B, PDE4C, SPR, ADORA1, PNP, PDE4D, ADORA2A, PDE7A, PDE4A, PTS

Column: mmc7.xlsx-ETCM-ATP1A1
Caption: Multimedia component 7
Genes (17): ATP1A2, NR3C1, YWHAE, SLCO1B3, PPP1CC, HSD11B1, CASP3, IL6, NFKB2, NFKB1, TNF, GABRB3, ATP1A3, VDR, GLRA3, IL1B, LPL

Column: mmc7.xlsx-PharmMapper-NR1D2
Caption: Multimedia component 7
Genes (228): CSNK1G1, TTR, MARK3, NR3C2, GTF2F2, HTRA2, NOTCH1, TLR4, AMY1B, DNMT1, TXNDC12, PDK3, KDR, ADH1C, RNF25, FCGR2A, S100A12, RHCG, TLE1, PAPSS1, RAD23B, PASK, NHERF4, TASP1, EIF4A1, RBM41, HSCB, KIF11, HLA-DRB1, ATP7B, ANXA6, RND1, HBB, PAH, ZCWPW1, PTPN14, MSH2, LARS1, MYSM1, THPO, STK4, CDC14B, POLR2D, MAGEA4, SOX17, ANG, DLAT, SEC24C, STRBP, FABP7, B3GAT2, HDAC7, HPD, MTAP, ASAP1, OGT, NT5C3A, FABP4, CSTF2, DAPK2, ITGB3, PDK2, CDK2, HDAC8, TLR1, NOS2, CRYM, UAP1, PRDX6, MERTK, RAC1, PMVK, NUP153, ITSN1, AR, IFNG, HIBCH, USP19, AKR1C4, PTPRF, LPA, MATK, SERPING1, ANXA8, RUVBL1, GC, PANK1, CIAO1, PHGDH, ST18, ADSL, AOC3, TRIM21, DGKA, CERT1, GSTT2B, EPHA3, GRK2, PEPD, TOP1, RRM1, PARN, RGS6, PAPSS2, GALM, RBP5, ZNF462, TRIO, SENP7, IL10RA, BCR, MTRR, BPI, CD1A, TAF13, GAD2, CD3E, CYP7A1, AKR7A3, PNMT, MMP1, G6PD, ALK, SAMHD1, ACAT2, ZC3H4, SNX22, MMP2, RBKS, SULT1A1, CDK5R1, THBS1, CSF2RB, SH2B2, FLNB, DPP4, EXOSC9, MAGI2, ACVR2B, NCBP1, CSNK1G2, TAF4, MEMO1, MAPKAPK2, R3HDM2, CCNA2, PIP4K2C, NBEA, CEL, C8A, GLRB, IFNGR1, FIGNL1, RADIL, IDE, THAP2, CA8, MECR, ZHX3, RAB26, WARS1, ACADVL, HLA-G, HDX, NCOA3, HSP90AB1, ITPA, GART, STARD5, PPP1CB, CITED2, BCL9, HMGCS1, CANT1, ANXA3, ITPK1, BLVRB, PA2G4, RPA3, HCK, PTK2B, CRABP2, AASDHPPT, CLK1, ADH7, PYGL, ERBB4, GGPS1, PHF24, RXRG, NSUN5, RAN, NME3, EPN1, SRSF1, ITPKC, CLPP, IGF1R, FHIT, EIF4EBP1, ACBD7, ZEB2, KYNU, MSN, COBLL1, REPS2, BMP7, HAT1, CSDE1, OXSM, GRHPR, B2M, ESR1, SACS, SMURF2, TIMM9, HSD17B4, CAMK2D, ARHGAP5, MAP3K3, RBP7, ACACB, NMRK1, SMG7, KIRREL3, PRKCQ, MDH1, VAV2

Column: mmc7.xlsx-SwissTargetPrediction-STAT3
Caption: Multimedia component 7
Genes (22): PSEN2, ATP1A1, HPSE, IL2, PTAFR, APH1B, LGALS8, PSENEN, HSD11B2, APH1A, HSD11B1, BCL2L1, LGALS4, RORC, NCSTN, CDK1, FGF1, FGF2, LGALS3, HSP90AA1, PSEN1, VEGFA

Column: mmc1.xlsx-Sheet1-MMP2
Caption: Multimedia component 1
Genes (97): MAP3K3, NFKB1, MMP1, BCL2L1, PTGIS, FABP4, RAC1, CDK1, KDR, CA2, HSD11B1, NR3C1, MMP9, PTK2B, CYP3A4, MTRR, ADH1C, HDAC7, AR, HSP90AA1, B2M, PRKCQ, ALB, ADORA3, SLCO1B1, MTAP, HSD11B2, MERTK, HPSE, SULT1A1, ANG, ITGB3, NR3C2, FCGR2A, CAMK2D, AOC3, VEGFA, ADORA2A, PDE4D, EIF4EBP1, SERPING1, ITPK1, P2RY12, IFNG, G6PD, DNMT1, IL2, TNF, GRK2, LPL, PSEN2, PNMT, LGALS3, POLB, IL1B, GC, DAPK2, WARS1, DPP4, FGF2, ADORA2B, CCNA2, PSEN1, PHGDH, CASP3, NOS2, FGF1, TTR, S100A12, IFNGR1, LPA, LRP2, ATP1A1, ABCB1, ATP1A2, VDR, PADI4, SOX17, TAF4, THPO, ERBB4, TLR4, HLA-DRB1, CXCR4, STAT3, ADORA1, IGF1R, GAA, C8A, THBS1, ACACB, ESR1, HBB, IL6, BPI, CYP7A1, ANXA1

Column: mmc3.xlsx-Table2-Secondary_PPI_network-Unnamed_1
Caption: Multimedia component 3
Genes (667): SMARCC2, TSC22D1, RB1, SIN3A, PSMC6, YWHAQ, CEP128, SMN1, H3C2, H4C8, THRAP3, H4C5, CFL1, SMAD3, CCT7, TCF4, NPM1, LCK, SH3KBP1, EFTUD2, TSG101, TCF3, POLR2A, RPS19, SMARCB1, ATP5F1B, TAB2, KPNB1, PIK3R2, CCNB1, NCOA1, XIAP, EIF4A3, CDKN2A, PIAS4, SRSF7, IGF1R, TRAF2, SUZ12, PRKCD, KAT5, RPS27, VAPA, NFKB1, RPL38, ATP1A1, H3-3B, CDK8, HMGB1, HIF1A, CUL1, H3C4, SF1, TLN1, GOLGA2, FYN, FUS, H2AC20, COPS2, PHGDH, RPL37A, IRAK1, DHX15, HDAC4, NCSTN, REL, CHAF1A, RPS8, RPL13A, RPS15A, JAK2, SMURF1, DYNC1H1, RPS24, NFKBIA, RPL11, RBBP4, ILK, HNRNPA2B1, SIAH1, OBSL1, LRRK2, APP, SF3A1, PPP1CA, SRSF1, EEF1A1, PDIA3, RELA, RPL27A, PSMA5, TBP, HNRNPF, CDC37, WDR5, RPL21, ARRB1, CBL, OTUB1, TNFRSF1A, H2AX, RPL18A, YWHAG, PPARG, RPLP0, XRCC5, SMARCA5, H3C11, MAPT, NME2, MAP3K14, P4HB, PARP1, H4C1, TCTN3, DCTN1, SUMO2, H3C1, SUV39H1, TRAF1, H3C12, HSP90B1, CLTC, JUP, HSP90AB1, PSMA2, BAG2, RC3H1, H2BC5, VHL, DHX9, PRMT1, HSPH1, PABPC4, BCL2, RPL23, SF3B3, NF2, PTK2, SKP1, FLNA, RBM39, IQCB1, SKP2, PSMA3, PRPF19, PRKCA, PRDX1, SMC3, CUL4B, MED4, HDAC6, EIF6, CD81, HLA-B, TNF, RBM14-RBM4, AHCYL1, TAF1, PHB1, RPL35, DNAJA1, C1QBP, NFKB2, HSPB1, LDHA, PTPN11, G3BP1, TNFRSF1B, RPA2, SRSF3, VCL, MSN, NR3C1, SFPQ, CAND1, GAN, UBA1, SNCA, UBL4A, ACTN1, BTRC, IMMT, RAF1, SET, HSPA1B, SETDB1, SF3B1, SUPT16H, TP53, HNRNPU, NEDD8, USP7, UBB, UCHL5, KPNA2, IQGAP1, ANXA1, ILF2, RAD21, RBMX, MTOR, H4C4, RPL23A, ELAVL1, PSMA7, FKBP5, LGALS3BP, YWHAH, PSMC2, HSPA8, RPS27A, RPL3, H3C15, PPP2R1A, SMARCA4, CDC42, RPL22, NME1-NME2, AP2M1, CCND1, RPL12, HDAC5, IRS1, PAK2, TGM2, NCK1, CDC20, SNRNP200, HSPA4, MYH9, CDKN1A, H4C2, TUBA1C, YWHAB, SQSTM1, TMEM17, CRK, IGBP1, HDAC2, RPL31, SPTAN1, RAN, TOP1, SLC25A3, RPL7A, RAB7A, SIRT7, DAXX, MCM2, PAXIP1, CTBP1, TGFBR1, MAPK1, CRKL, UQCRC2, IKBKB, PSMD4, PAN2, TUBA1B, AKT1, MDM2, MAP3K7, RPA1, PRKCZ, GRB2, CDK4, RPL18, KMT2A, RXRA, RIPK3, FBXW7, HNRNPD, JUN, NAP1L1, H3C8, NUCLEOLIN, ATM, CCNA2, SOD1, HSP90AA1, RPL8, PLK1, RPS26, RPS6, PA2G4, VCAM1, PRKCB, MMS19, ATP5F1A, TUBG1, HNRNPC, TK1, CUL3, SKI, MAX, SUMO1, RAC1, RBBP7, HDAC1, GRK5, CDC5L, UBE2D3, H4C3, H3C10, PRKN, HGS, PTEN, RPS3A, RPL24, LGALS3, CCT8, RPL9, DDX3X, STUB1, YBX1, HNRNPA3, ITGB1, LIMA1, TRAF6, RPL10A, SRRM2, RPS6KB2, FAF2, RAD23B, PSEN1, PSMC1, ENO1, CBX5, TAGLN2, H1-1, IRS4, ACTB, TERF2, ILF3, OFD1, CDK2, UBE2N, EEF2, RBX1, SDCBP, RAB1A, SNRPD1, KRT18, FBXW11, H3C7, HNRNPM, LMNA, SIRT1, KAT2A, PIK3R1, TAF9, UBE2L3, ITCH, CREB1, CCT5, CSE1L, RPS12, HNRNPH1, CACYBP, RPS13, CCAR2, BCL2L1, H4C12, GAPDH, TCP1, PSMD1, HECW2, RPS23, H3C13, PKM, CASP8, SRPK1, KHDRBS1, SMARCC1, RPS9, EZH2, FBXO25, NEDD4L, MEPCE, NEDD4, FOS, CUL7, CAV1, DDB1, YWHAE, ESR2, CUL4A, DSP, LRIF1, RAD23A, EGFR, WWOX, LNX1, VIM, HSPA1A, HNRNPA1, CSNK2B, PSMD3, H3C6, FBXO6, SMAD4, SMARCE1, ACTN4, EPRS1, STAT1, GTF2I, CALR, RPL17, CCT3, H4C9, IFI16, DNMT1, PPP2CA, PTBP1, TP73, RPS2, NFATC1, STAU1, NCOR2, NCOA3, CAD, H4C14, RPSA, EWSR1, CTTN, NOS2, FN1, TRIM28, NTRK1, POU5F1B, AURKB, E2F1, EP300, CHD4, SSRP1, RBM14, NONO, NUDT21, CUL2, MYC, SAP18, DDX17, MYBBP1A, PPP1CB, PPP1CC, RPL36, DYNLL1, HDAC3, PCNA, VDR, KDM1A, CCT4, LYN, SOX2, DDX1, ERBB3, MCM5, RPS20, ISG15, NCK2, CSNK2A2, KAT2B, MDC1, VCP, STIP1, H3-3A, BARD1, NOTCH1, MSH2, SFN, RPS14, PSMD11, VDAC1, STAT3, SMARCD1, ERBB2, RPL14, MYO1C, NOP2, SRPK2, UBASH3B, SMAD2, SMARCA2, SRSF5, SHC1, MAP3K3, RARA, PSMB1, TUBB4B, CANX, TARDBP, SYK, RPL5, PXN, RPS18, MAPK3, HUWE1, TRIM27, TBK1, HSPA5, H4C11, PSMA6, ZBTB16, DCUN1D1, COPS6, CDK9, MCC, BAG6, RPL19, XPO1, SLC25A5, ICAM1, H4C6, RPN1, SRSF2, UBE2D1, AURKA, SRRM1, COPS5, SMAD1, TADA2A, AR, CHD3, CCDC8, HTT, TXN, TUBA4A, DBN1, RPL13, CFTR, RANBP2, IKBKE, GSK3B, ALB, RPS16, ABL1, RCC1, SPTBN1, ARRB2, CCT2, TUFM, FZR1, HNRNPR, NCOR1, HSPD1, LGR4, H4C15, RPLP2, BAG3, HSPA9, CRY2, ACTG1, ATF2, SRC, DDX21, RPL32, NANOG, HDGF, PIAS1, CASP3, PCBP1, UBE2D2, UBXN1, PABPC1, PLCG1, PSMC5, RNF2, POU5F1, SYNCRIP, RPS4X, JAK1, MAPRE1, UPF1, TP53BP1, PSMA1, CEP170, IKBKG, CHUK, LDHB, CBX3, DDX5, CEP57, ITGA4, NDRG1, SERBP1, PSME3, PRKACA, YWHAZ, MATR3, HSPA1L, SMC1A, SUPT5H, RPL4, H3C3, RACK1, TOP2A, COMMD3-BMI1, SP1, PHB2, PRKDC, XRCC6, ECPAS, H4C13, PAK1, MAPK8, ADRB2, YY1, RPL6, SNW1, PSMC3, MAPK14, RUVBL2, MCM3, NOP56, AHSA1, MET, PIN1, PTGES3, UBQLN1, RPL10, EMD, MAP3K1, PRMT5, PRPF8, SMN2, LUC7L2, PML, RPS17, SNRPD3, RUVBL1, TP63, RPL7, PSMD2, CDH1, H3-4, H4C16, U2AF2, BMI1, UBC, CDK1, MED23, EEF1D, RPS3, H3C14, CCT6A, USP15, MAPK6, FAF1, ANXA2, ESR1, CREBBP, CEP250, UBE3A, TUBA1A, TERF1, BRCA1, EZR, HNRNPK, ACTA1, CUL5, EED, CTNNB1, TUBB, PTK2B, UBE2I, CDK5

Column: mmc3.xlsx-Table3-Core_PPI_network-Unnamed_1
Caption: Multimedia component 3
Genes (162): RPS27A, H3C1, PRKDC, CUL3, BARD1, SNW1, YWHAG, PAN2, EIF4A3, OBSL1, MAP3K1, EGFR, H3C8, RPS6KB2, SUZ12, SIRT1, GSK3B, VCAM1, IKBKG, MCM2, ABL1, HDAC2, CDKN1A, PPP2CA, TRIM28, FLNA, HSPA1B, YWHAB, YWHAQ, GRB2, SHC1, CCDC8, VCP, RACK1, NTRK1, H3C3, HUWE1, NEDD8, HNRNPK, CREBBP, HNRNPM, SRC, MCM5, TUBA1A, NPM1, HDAC1, TARDBP, SMAD2, PRKN, PIN1, GAPDH, SP1, EWSR1, NR3C1, CUL4A, EP300, AR, H3C12, PARP1, SMAD3, KAT2B, DHX9, HNRNPA1, HSP90AB1, UBL4A, AKT1, RPS3, COPS5, FUS, FN1, AURKB, ACTB, H3C2, PXN, CUL4B, RPL10, CAND1, RPA1, PPP1CA, UBE2I, MAPK1, YWHAE, HSPA5, BMI1, CTNNB1, YWHAZ, H3C10, SMURF1, RELA, DDX5, APP, MDM2, LRRK2, CDK1, RNF2, ARRB2, ILF3, HDAC5, VHL, CDC5L, BTRC, MYC, XPO1, COMMD3-BMI1, CUL2, U2AF2, CUL1, CLTC, AURKA, NUCLEOLIN, H3C11, HSPA1A, H2AX, CDK2, STAU1, HSPA4, FBXO6, ARRB1, POLR2A, HSPA8, SIRT7, IKBKE, H3C4, SIN3A, H3C6, TP53, CD81, STUB1, XRCC6, ESR1, PML, HDAC6, HSPB1, MAP3K3, TUBB, HSP90AA1, RUVBL2, CUL5, VIM, HNRNPU, PTEN, RUVBL1, CUL7, UBC, SQSTM1, RPA2, HSPA9, PABPC1, TNFRSF1A, CBL, TRAF6, DDB1, XRCC5, TUBG1, ITGA4, BAG3, H3C7, EZH2, EED, BRCA1, RB1, EEF1A1

Column: mmc8.xlsx-MI_Related_Genes-TNF
Caption: Multimedia component 8
Genes (2122): TPO, POPDC1, MON1B, TSPAN8, TAC1, SEPTIN9, LEP, ARCN1, MLF1, POFUT1, LRP5, CLCN1, ADAMTSL5, NOS2, ATXN2, COLEC11, GPI, MAPK10, LPAR3, ISYNA1, GLRX3, PACS2, FN1, PCDH18, THBS1, CP, CEACAM7, OR52E4, MMRN1, STXBP5, GSN, MYH10, GLP1R, ASIP, THBS4, TBX2, MT1B, XPO1, POLB, IL2, APOC3, SOCS3, GP1BA, DENR, OR10A4, GPR135, CALM2, PBX4, ADORA3, ACTA1, GPT, NUCB2, TRPS1, DRAM2, TBXAS1, CASP9, LGALS1, SLC25A18, VEGFB, IGHMBP2, HSPA1B, MCC, FUS, MMP2, COX8A, TLR9, PALLD, ADTRP, MC4R, LYVE1, HGF, MGST1, CXCL10, PRKD1, KLKB1, VEGFA, CDKN2B, BMAL1, BID, MMP8, FGFR1, B2M, CHAT, HHEX, ITGB3, CNR1, ARR3, BHLHE40, XRCC4, SLN, C5, SP3, ZPR1, PAX1, TLR4, HSF1, DAG1, NFKBIB, MLX, PPP1R11, SESN2, PTGIS, IVD, NQO1, CCDC93, CYP4F2, WDR36, CALM1, FCGR3B, DDX39A, HMOX1, CXCL2, MMP13, NGB, PLCB2, ALDH1L1, SF3A2, PPARG, MRAS, ELOVL4, INSIG2, TGFB2, SRSF3, SLC5A2, NKX2-5, LTC4S, SLC9A1, KCNMA1, ADAMTS1, GDF11, JTB, MPO, FAIM2, MGP, ADAMTS17, ZNF77, PLD1, MAPKAPK5, BCL3, ZNF385B, DCP1B, SSB, PEAR1, P4HB, FCGR2A, FKBP1A, MCL1, AK1, RENBP, LTB4R, GNE, HADH, MRGPRX3, DNMT1, NKX2-6, MBL2, FABP1, MPRIP, CDH11, XRCC6, ACSS1, NRP1, ARTN, NFYB, IL21R, LLGL2, UCP2, HRG, FLT1, COG2, GSTT1, CPB2, VDAC1, IL15, ADCY9, NENF, FOLR1, ABCG8, CLEC6A, MYH15, SDC4, SLC6A3, APRT, STARD7, LTB4R2, KCNJ11, FSTL4, SRP54, DOCK1, SERPINB6, ALB, WNT1, CXCR6, PSIP1, APEX1, PON2, IL4R, TIMP3, SIK1, PTPN11, F3, E2F4, ERBB4, HHIPL1, ROS1, P2RY11, IRF5, CYP19A1, DNAJA3, PON3, VOPP1, STING1, FGF18, GLA, MEPE, CNPY2, CPOX, FOXM1, AURKB, NFKBIL1, TXNRD1, PRKCA, IFNG, PRL, KCNE2, SLC26A4, ZC3HC1, GHRL, GCLM, CD44, TNNI2, ITGA2B, ATOH1, FPR2, AHSG, FGF2, COMP, SMTN, HFE, SMN2, BTBD8, AQP10, THBD, SGSM3, IGF1R, VKORC1, PPARD, FAS, TRIB1, SMARCA4, TOX, TP53, TNFRSF11A, ITGA3, NOX5, DIS3L, RYR3, IL4, GREM2, CUBN, SERPINB2, KRT5, RET, MRTFA, PC, BMI1, LIPA, SIRT4, EMC8, CRMP1, SDK1, LY6E, BRD4, KIT, AVPR1A, TAF1, MMP20, CX3CL1, CKM, BMS1, KCNE5, MTHFD1, SLC30A6, TNFAIP6, IL19, CAMTA1, KLK4, GRK5, COL1A2, PHLPP2, SEMA3F, PPIF, S100B, RAP1A, CFAP97, BDKRB1, SERPINA4, GLI3, GRID1, SMAD4, EGLN1, CELF4, MBNL1, TUBGCP2, FAT1, EGLN3, CYP2C9, ACE2, COQ5, S1PR1, ACOT7, CPT1B, RABGAP1L, LOX, RMDN2, ARPP21, HLA-B, RHOV, EZH2, S1PR3, NPR3, F12, SERPINA3, SCN10A, EBI3, IL1A, WASF1, FASTK, ESR2, HIC1, ILF3, GPR162, WDR37, ANK2, C5AR1, ATP10D, SDC1, DIAPH1, CR1, ANGPTL4, PRKG1, ELOVL6, CCK, ABCA4, XPR1, MSRA, FAAH, LMOD1, IL12A, ECM1, S100A12, TF, RANBP1, ADORA2A, FOXC2, MAP1LC3A, PON1, SREBF2, NR1H3, TET2, ZFPM2, EPOR, BNIP3, SLCO3A1, IL1RN, GCGR, LIPE, COL13A1, BTK, PPP6R3, ANG, CKB, ABCG5, ANP32B, CASR, TMED7-TICAM2, JPH2, ABCC11, GRM8, FLT4, PLG, PTGES, ATR, UHRF1, PTBP2, FGB, HDAC9, HSPD1, MYL3, MAP1LC3B, PRCP, ATM, SOX17, TM7SF2, ALOX15, DUSP1, TLR8, PHGDH, VIPR1, TRIM13, HDAC7, PDK4, CCND1, APOH, CYP17A1, WNT9A, IL1B, ISL1, LMNA, MAP2K1, KIAA0232, COMMD7, PLA2G3, CPA4, SS18L1, RMDN3, ABCC8, HTR2C, WWP2, MOB3C, GALNT10, OR13G1, MGST3, SLC5A5, WDR12, C7, SMPD4, CLIP2, DDT, TCF7L2, NOVA2, ZBTB12, LRG1, DNM1L, CAMP, PNPLA3, RMDN1, FANCD2, TGFBR2, CPT1A, KLRC4-KLRK1, FGG, CARD14, PTN, ASGR1, PITRM1, PI3, PYGB, YBX1, KLHL27, SLC35A1, NCOR2, DSPP, SLC52A2, AZU1, RIPK1, TSC22D3, JDP2, CPA3, TCAP, CYP3A4, JAG1, CEACAM3, GPR151, TERF1, GPR65, HSPA4, ARC, SPTLC3, SCN5A, PPIG, TREM1, CBS, SMAD1, AKT2, ZNRD2, MICA, LAIR1, RIPK2, DISC1, REM1, TMOD4, IGF2, LDLR, PSMA4, BRAF, RAF1, DIO2, NTRK2, NPY, UBAC2, MIA, MYH7, NOX4, SCG2, SLC25A37, P2RY1, KITLG, CEP19, MT-ND5, ACKR3, ARL6IP5, MEGF11, SLC5A3, OGDHL, KRT1, BCL2, BEST1, SORCS2, MT-CO1, TFAM, IFI27, CYP2C8, CD46, PDCD4, PIGG, CHRM2, PSEN1, FUBP1, MCM10, PLCB3, DOT1L, SLC2A4, CLIP1, OPRD1, BRS3, BMP1, INHBA, SERPINC1, ADORA2B, CPT2, KEAP1, DEGS1, PDZD2, FOLR2, ACD, LEPR, APOA2, MYH9, NEIL3, TBPL1, FCN2, PDGFD, TRPV2, GAL, CST2, CASQ2, BRCA1, CAST, TRDMT1, RNASE1, ANKUB1, F8, TGFB1, IRS1, ZC3H12A, OSM, FKBP5, ADORA1, CYBRD1, GOLGA6A, MAPK8, MEIOSIN, DNAI1, LAT2, LY6G5B, EDNRB, GP6, AMPD1, ILK, GSR, PANX2, PDCD1, S100A8, RPS19, FGF1, TXNRD2, SP1, TINAGL1, FER, DIP2C, ASPA, SELL, BIRC5, KBTBD7, CCDC63, TRPM4, PRKAA2, TPD52, CTSB, NRG1, CD68, MTHFD1L, RELA, HLA-C, TCF21, TRPC4, RAMP1, IFNAR1, CILP2, FAP, MOAP1, GCG, BAZ1B, PROM1, GDE1, PGLYRP2, IRF8, EGF, TRAF3IP2, CCR2, AR, XRN1, TGFB3, NAMPT, MS4A2, APOE, ITPK1, IL1RAP, CD59, ACYP2, GAS7, DDAH2, PDE8B, C4B, PAPPA, CHI3L1, CHRM3, SULT1A1, DDX39B, SMAD3, AIDA, FABP4, ITGA1, FZD2, KDM3A, LCN2, SPG7, ITIH3, FGFR2, GJC1, A1CF, VWF, SNAI1, KIF2C, IRF6, SOD1, CCL20, CDK1, FPR1, SMARCA1, ADIPOR2, CFLAR, PMM2, FXN, MPZL2, TPM1, IGF1, PLA2G6, VAV3, CDC123, IL33, ID2, SLC17A2, ZC3H3, CXCL8, MUC17, GATA3, APOC2, PTPRA, PROZ, CSH1, DPP4, FSD1, SCARB1, QKI, GIT2, IL33R, MYH11, KLK3, ABO, TGFBR3, VTI1A, BSG, MTR, AKR1A1, GYS1, XRCC3, FLNA, WARS1, YWHAZ, IFNA1, LCT, LZTR1, ASPM, MT-CO2, STRA6, TTC3, AREG, SOX18, FOXC1, NDUFV2, CEACAM1, CCL5, SULT1A2, C9, EPHB4, DCC, LIF, DIO3, MYOM3, STX6, TCP1, TLR2, MCCC2, POT1, JAK2, ROPN1L, PAFAH1B1, SOD2, ATP5F1A, MYLK, PRKAA1, IL23R, APOC4, LPA, CCDC86, DAPK2, DIPK2A, ERBB2, ATF3, CKMT2, VLDLR, DNASE1, COX5A, IL11, CTSZ, ACSS2, GJA1, IL32, RUVBL2, CPSF4, RHBDF2, INTU, MYBL2, HLA-DQA1, PIK3C2G, IKZF5, COL23A1, MDFI, TMEM39A, CDH4, SOCS1, ACSL5, PTCD2, RPS20, APOA1, TUG1, KCNN4, BDKRB2, ST3GAL4, PFN2, ALPP, GSTA1, FBXO32, CDC42, S100A1, CAMTA2, ICAM1, SERPIND1, CCNB1, SULT1E1, CXCL9, P2RX6, CD28, PLAUR, SOX6, PAGR1, LRP1, DNAJC6, HNRNPUL1, CLEC4E, PIK3CB, MERTK, AKAP1, PCSK1, ZSWIM2, AKAP12, DBH, PEBP1, HPSE, IFNGR1, TGM2, MTNR1B, ERCC8, PLA1A, FAM78B, SPAAR, PTGER2, ERGIC1, DNTT, RPGR, BFAR, JAZF1, MYO7B, SOSTDC1, AIMP2, TTR, SLC27A6, ATAD1, GRK4, NBEAL1, MMP10, APAF1, CYP2B6, SNX19, TEP1, IRX4, CRK, PIEZO1, CASZ1, CASP7, MSTN, APOA5, MYO1B, DGKZ, MASP1, CACNA1C, LAMA3, CYP3A5, GH1, PARP1, MMP14, PRTN3, SLC16A1, MYH6, ATP1A1, HAND1, P2RY12, BRAP, XIRP1, BUD13, SRY, PLAU, LTA, GPLD1, TICAM2, PDLIM3, SLC33A1, TMPRSS11B, CSF3, CETP, LCP1, CST3, KCNMB1, INSR, GDF10, PRF1, CHRNA4, CRIPTO, MEOX2, MFAP1, PPP1R12B, KL, CSNK2B, TNFRSF1B, TBX3, G6PD, ROR2, FSD1L, ACSL6, EIF2AK4, KLF4, HSPB2, CHIC2, SLC6A8, RIPK3, TBL2, MAG, F5, STAB1, PLA2G2A, USP37, F13B, TRPM6, FOXD3, KLF13, AGPAT2, RNF13, AQP9, SERPINA1, SELENOP, VDR, PRKN, MAP4, EPHX1, HSPA14, NADSYN1, PRKCQ, NES, RNF19A, CREB1, GPER1, FOXO4, SPESP1, CELSR1, SLC16A9, DAB2, BAX, CDCA7L, OR2A25, CTBP1, TMEM54, PRRC2A, ELOVL2, NOS1AP, HEY2, MRO, C3AR1, SOX9, EAF2, MMEL1, SLC5A1, TSPOAP1, AHR, BTN2A1, FYN, PTPRN2, DNALI1, TXN, PITX2, ATP6AP2, ITPR3, AGTR2, BAAT, PTGR1, MMP9, HAMP, SMN1, SMUG1, MYD88, COL1A1, DNAJC21, ATP2A2, NFAT5, FGF21, AKT1, LRPAP1, RAPGEF5, SLC2A9, POLDIP2, ANXA7, SEMA3A, BACE1, CD69, PRKAR1A, PROX1, BCL2L1, ZNF627, CRP, ITGAE, DDIT3, PADI4, MME, HP, PGF, PPID, FBN1, YAP1, EDEM2, CNP, ICAM3, C12orf43, NPR1, MKI67, CASP3, NCAM1, RNASE2, ABCG2, CDC73, COL6A3, FCGR3A, RASGRF2, BIN1, CADPS, GAP43, DCTN6, DICER1, UGT2B7, IL22, HHIP, DCN, HBEGF, FZD1, PLCL1, CTNNB1, GOLGA4, LRP8, C1QTNF5, LIG1, KCNJ2, CCR7, BECN1, DMXL2, VIM, FUT4, FES, DDIT4, LDLRAD1, ATP5F1D, CYP27C1, CLDN5, CYP24A1, GTF2IRD1, MAP2K3, GHSR, MAP3K3, COL4A2, WIF1, STXBP2, SGPP1, THPO, CAD, PDZK1, PSMD10, PRH1, DVL1, TXN2, CBX5, SLC22A11, TCF15, GLRX2, PSMA6, FEM1A, FERMT3, TRIB3, TM6SF2, CACYBP, ADRB2, DRD1, SMPD1, GPNMB, MEF2C, ABCB1, TACSTD2, PRKCB, LIPG, SERPINA5, DCLRE1C, GOSR1, MTHFR, WNK2, CREM, DHCR24, STAT3, TMTC3, SIRT5, IGFBP4, PLA2G4A, HACD4, LARGE2, COL5A2, NECTIN2, OR6F1, C3, PTEN, SERPINB8, SUN1, ITGB5, TNFSF8, VIPR2, LCLAT1, ADM, CAVIN1, PTGS2, TLL1, SLC27A1, FZD7, ASCC1, CCN4, CA2, APOD, CYSLTR1, UTS2R, MTOR, SPP1, MPI, TNFRSF4, PTPN1, SCNN1G, P2RY2, CXCL12, CCR5, WDR31, CCN2, TXNIP, NRG3, PROC, PLCL2, TNKS, SMAD7, PPARGC1A, OXER1, ILRUN, METAP1, SAA2, PRKAB1, UGT1A1, PADI2, MYL1, FGA, SLC24A2, ENTPD1, VPS33B, TNFRSF9, MTNR1A, SPTBN4, PTGS1, CD163, ADH1B, TAF4, APC, TOMM40, SIN3B, HNF1A, COMMD3-BMI1, CAV1, TFPI, ACKR4, CXCR2, SLC44A3, GCLC, UTRN, CHGA, MYL4, PDGFRA, CFTR, THBS2, HABP2, AHSA1, MOK, APOB, FSTL1, SELPLG, CDX2, COG5, AGT, ENO2, STRN, TMED7, MAT2B, ATN1, SAFB, GATA2, RAC1, LPAR2, GIPR, POLL, IL18R1, TNNC1, MRPS6, EFNA3, PTPMT1, FADS2, COL4A3, CXCR1, RABGEF1, GDF15, NR2E3, ATXN1, FKBP1B, PTGDR, GUCY1A1, CCL21, TNFSF4, SLC25A20, NOS1, REN, CASP8, ALOX12B, C1QTNF9, GATA6, SERPING1, CALCR, GRK2, TRA, MEIS2, MOV10L1, GSTM1, ATP2A1, NOG, NPPC, CMA1, GAS6, DES, ATG7, APOM, IGF2R, PKD1, EPO, GSTO1, MAPKAP1, APOL1, CITED4, ADRB1, MB, MAPT, HPSE2, ZNF536, CYP1A1, CCND2, MORF4L1, ALDH2, CYP2J2, PML, SIRT1, TH, TTN, PSEN2, GAL3ST1, NGF, LRP2, ELANE, CNTN5, PIK3CG, SREBF1, GZMB, WNT3A, CHRNA5, OGA, YTHDF3, GLO1, GRIA1, SFRP2, NR3C1, NTS, ERAP1, HAL, MARK2, SLC17A3, HMGA1, PXDN, EIF2AK2, OBSL1, HTR2A, MAF, USP20, MSC, C8A, SPTLC2, RUNX3, IGFBP1, ANGPTL3, ADA, NTN1, ADRB3, HLA-DRB1, F10, NVL, REG4, MVP, ATP5PF, SELE, MMP3, ETV2, SMPD2, BRINP3, CCR4, CRX, ADAMDEC1, TIMP4, CXCL6, GAST, CAV3, POTEM, CYBA, F11, ANKRD1, MYLK2, AOC1, GPRC6A, BCAP31, SELENBP1, ITIH4, BACH1, MRGPRX1, MLC1, NR1I3, MMP1, MFN2, TSLP, PCYT1A, LMOD2, TMSB4X, APOC1, PLA2G5, SVEP1, GPR42, GSTCD, IER3, SERPINA9, CYP11B2, SCNN1A, LDHA, MYDGF, NCAPG2, POU2F3, SLC4A4, CYP1B1, PLB1, DLK1, ST6GALNAC1, ELOVL5, EIF4EBP1, BMP10, PCNA, STXBP1, CCDC97, FGF23, CTSD, OLR1, COMT, CD27, ARFGEF1, CHDH, ACCS, CFH, ANXA5, SLC22A12, AATF, KCNE1, PAK1, TNFSF13, CERKL, A2M, PROS1, LRRFIP1, OGG1, AP1G2, CYP2R1, MET, PRMT5, PHACTR1, HLA-DMB, LIG4, CRIPTO3, BCL2A1, WRN, ACTBL2, SEPTIN1, SFRP1, MGST2, PSMB4, FOLH1, CCL2, GABPA, NPPA, PPP1R42, PSG2, DMD, CERS4, SSTR2, CYP4F3, UBE2R2, TBCD, TNFRSF10A, CYP27A1, RBP4, CLOCK, ACHE, SUMO1, KLF14, PECAM1, SLC6A4, NDST1, SERPINF1, CIITA, IFNGR2, VEGFC, SLC39A7, SBF1, SLC26A8, A4GALT, ADAM10, COL6A5, UBD, SLC52A1, CYP7A1, HSPB6, ECE1, SETD2, MAP2K6, FBN2, TLR3, CDKN1B, TNC, CTSE, IL1R1, FABP3, SLC17A1, BCHE, NFKB1, FNDC5, TNNI3K, MYB, LGR5, SPRR2A, CSH2, TBX5, CX3CR1, CFL1, MTAP, SLC29A1, MAPK1, BMP2, GHRH, CREG1, KDR, GSTP1, TSPAN10, F2R, POLM, LIFR, ALOX12, KIF6, CLU, P2RX4, SEC24D, PDGFB, ATP10A, CD151, BDNF, THOC2, KCNIP2, TERT, GDF1, COL4A1, LYN, SIRT3, SLC2A6, APLNR, HSP90AA1, CXCR5, KCTD1, ENG, ERAL1, PLEKHO1, TYR, SOD3, CGAS, DNMT3A, MYBPC3, HSPA5, GC, VAMP8, MYH7B, LAD1, ANXA1, MITF, IL13, FCN1, PIK3CA, ABCA1, SLPI, PTX3, PRNP, GFPT2, MTARC1, INS, GPX4, TCFL5, DYRK1B, NFE2L2, CXCR4, C8B, CD34, RAD50, ACTB, LGALS14, STIM1, KLF9, TCF25, LCAT, HLA-DQB1, GGT1, PIM1, ADIPOR1, CARM1, AP3D1, LPL, IL10, CLEC16A, ARHGEF7, TMPRSS5, PDE5A, CHUK, ZNF79, EHMT1, GNLY, PSMD9, FOXO3, FTO, KIF3A, NHEJ1, C4A, SERGEF, CASQ1, ADAM17, KLK1, IL17A, CXCR3, LRP6, CUL9, LMCD1, SH2B1, TRIB2, TTPA, SORT1, CD93, ELN, CDCP1, FGF16, MLXIPL, ZNF618, GLUL, CD40, FIS1, GAA, ACVR1B, F9, AKR1D1, SHBG, FZD4, CALR, SLCO1B1, RGS5, CDKN2A, PPP1R1A, ADAMTS7, MYL2, ARSA, SLC25A1, GCH1, PRH2, TET1, RCAN1, COX5B, S100A4, ABCB6, INSRR, NAB1, PTPRD, KCNK9, CYSLTR2, TNFRSF12A, CSF2, DYRK1A, AGGF1, ADGRL3, PITX3, OGN, SLCO1C1, BSCL2, CCHCR1, TLR7, SELP, NANOS3, RYR2, CSRP3, MRGPRX4, EGFR, HSPB3, ABCC1, ATP1A2, SCNN1B, MEF2A, DGCR2, HTR1D, PLA2G1B, MAP3K5, ZFHX3, FEN1, KCNK2, SERPINE1, PNLDC1, C14orf180, HSPA1L, MEFV, IL18, ZNF202, HIP1, HMGCR, LHFPL2, GARS1, NR1H4, ACACB, CD36, SMAD2, TGFBR1, GRB2, VCAN, SGK1, EIF4A3, AGTR1, ENO1, RLN2, CYP4A11, CDC42BPA, AGRP, IL27, PER2, PCSK2, ACE, PFN1, SLC2A1, TFF1, ADRA2A, NUCKS1, AKAP10, PCSK9, BGN, FOXO1, PLPP3, TNFSF10, ANGPT2, KNG1, PIGQ, NOS3, RAE1, CD14, XRCC5, DAB2IP, GFAP, TUBB1, STAT4, TNFSF11, ADH5, CTSK, NR1I2, HBP1, MT-CYB, IL6, SCUBE1, NLRP3, ATF6, ACACA, IL34, PNMT, ADAM8, LTA4H, BNIP3L, IL37, AKT1S1, PDGFA, KMT2A, ACTA2, TRPM8, MYZAP, PPIA, SEMA6A, BRCA2, CNR2, GJA4, PRORP, DECR1, PAM, LIPC, SIRT6, FHL5, PTPRC, TRAPPC9, GPR160, EIF2AK1, PF4, CCR3, UTS2, UGGT2, ATP2B1, TBX20, LTBP2, TNKS2, FCN3, CDH2, OMA1, MPL, DUOX2, TERF2, IL12B, ROMO1, EGR1, SNX17, NPR2, POLD1, NPC1L1, RUNX1, IL36RN, PRKDC, NRIP1, TSC1, ZEB1, LRRC3B, HPGDS, TNFRSF14, SGIP1, SYBU, COL3A1, CEACAM5, NLRP2, PDE3A, GUCY1B1, LGALS2, ADRA2B, OPA1, RPS6KB1, TEK, MEF2D, IGFBP3, PRKCE, CARD8, PLA2G15, PTBP1, RPSA, OVOL2, ABRAXAS2, RAB3D, TBL3, CAMK1D, HSPB1, CEBPD, MYOCD, NDUFA2, SPARC, MDK, SNRNP70, RFC2, SLC2A10, GNB3, B3GNT2, TP73, ADRA1A, ADM2, CTLA4, ANGPT1, GNAS, MFF, PPM1L, WARS2, TRPC3, MMP12, COL18A1, CASP1, DDRGK1, CYP11B1, LIMK1, MIF, AKR1B1, CACUL1, HIF1A, LGR6, RC3H2, CADM2, CCL11, JPH3, HSPA9, BMP6, CDH13, CALCRL, IL17F, AGER, POSTN, IFNA13, CHN2, LAMP2, MRE11, CELSR2, APELA, GPR17, CYP2C19, ATL1, WDR55, ACTG2, PIK3CD, CYP27B1, HDAC4, XBP1, WNT11, EDN1, RTCA, POLR1D, XRCC1, DIO1, TIMP1, CDKN1C, MTTP, RCBTB1, PSRC1, MT-ND2, KRT74, FBP1, PROCR, MAPK3, HGD, CD40LG, OAS1, TBXA2R, ESR1, WNT3, FCRLB, GATA4, FGF9, TAS2R50, E2F1, GTF2I, LRPPRC, SIAH2, SERPINF2, ADIPOQ, ERFE, HSPB7, RGS12, TMED5, CYBB, ZNF132, HDAC6, CYP1A2, PLN, CDKN1A, PDHB, APIP, EPRS1, LTB, QTGAL, ADH1C, RNASE7, EXOC3L2, MDM2, MIA3, PZP, F7, GLRA2, HPS1, HDAC1, LGALS3BP, PKN1, CCR1, S100A9, FOXF1, CES1, GSTK1, PRRT2, NTM, GALNT4, NR4A1, HBB, SLC7A9, AP2A2, SELENOS, KCNQ1, ENHO, CDYL2, ALMS1, FOCAD, DERL3, ITM2C, MED23, ZNF160, CD5L, HEATR5B, CXCL16, CRY2, POLR1G, TOMM70, GCKR, OSGIN1, PTK2B, TSPAN9, ITGAM, CNNM2, TNXB, ESRRA, VIP, IFNA2, F13A1, EDN2, SCAP, CCNA2, PTH, MRTFB, ZNF607, ENPP1, MCAM, CTNNA2, FCAR, FOS, F2, TOLLIP, CYP2D6, CD180, KLRC4, SBDS, GEN1, KDM1A, JCAD, TNFRSF11B, HFM1, HMGB1, CXCL1, RRAD, TNNT2, IKZF1, SLCO6A1, EARS2, ITGB1, CCL22, ALCAM, ACTG1, APP, NFKBIA, GRAP2, TNNI3, DEGS2, RARB, IL2RB, P2RX7, ALOX5, ZNF746, PTGER4, PTGDS, EPAS1, AIMP1, GCA, TNRC6A, RAB14, PRKCD, AOPEP, LILRB1, MUC1, THAP5, KRT16, BAK1, ZGLP1, CCT2, NPPB, NT5E, ABCG1, ABCC9, ZNF366, ADAMTS13, ETV3, AZIN2, DLD, NCEH1, AIRE, BTNL2, SLC67A1, SLC17A5, GSK3B, ARG1, TAF3, PDX1, APLN, RECQL5, CTSG, PDE4D, F2RL1, OSR1, EDNRA, ALOX5AP, GJA5, ITGA2, THY1, ANPEP, TMEM11, GOSR2, NR4A3, CANX, HAVCR1, HMGB2, FAM13A, SLC7A8, FGFR3, SLC6A18, NR3C2, TBC1D9, HMCN1, FUT7, MAS1, RFC1, FADS1, IRF3, PER3, OSTN, PLAT, BAG3, TENM2, ABCC6, CFB, PTK2, MARCHF10, PPP6R2, APOA4, PPM1D, IGFBP7, ANGPTL2, TNFRSF1A, MLIP, CPLX2, ARVCF, TAS2R20, SLC22A3, NDNF, RAB6C, HSD11B1, RETN, TENM3, AGBL2, DDAH1, LDLRAP1, SIRT2, ALPK1, CENPC, DIDO1, PIGA, ITGA6, DBP, ADD1, CXADR, CA3, FABP2, AQP4, SPTBN5, VDAC2, CCL19, CELF1, TRPA1, SARS2, ATG5, SUV39H1, TRPV1, KLRK1, STX2, LGALS3, STAT6, IL38, CAT, DUOX1, NUP210, CARMIL1, TXNRD3, SAA1, WT1, BPI, PLA2G7, CSNK2A1, EPHX2, CDH15, OGFOD1, AOC3, PELI1, LBP, FHL2, PPARA, ADRA2C, GSTM2, RXRA, MAPK14, BCAP29, ACTC1, UCP3, PYCARD, EPHB2, AVP, REG1A, VPS51, CSMD2, MTUS2, TSPO, AP3B1, EMC10, SLA, GPX1, ZNG1A, MTRR, ITGB2, NCR3, PLCB1, OAS3, ANP32A, IL6R, ACADM, CHP1, SIX5, SSTR4, OPRK1, ENPEP, CREBZF, MMP7, KLB, IL6ST, SOAT1, TIMP2, CAMK2D, MDH2, HSPA12B, SHH, ITGA4, ZFP30, MST1, VCAM1, HSD11B2, GYG1, MLKL, SLC6A6, MGLL, TAFA4, TERF2IP, TCHP, SLIT2, SH2B3, NCAN, HSPA1A, FST
